Paper: PMC8409570
Source: Rummagene, which extracts columns of genes from supplementary tables. Genes are given as human symbols even where the study used another organism, and not in the table's order.

Column: FBA2-3-744.nxml--Gene_names
Caption: RNA sequencing (RNA‐seq) from MCHR1:EGFP clone cells subjected to 1 µM MCH treatment for **2**  Search for genes involved in MCH‐MCHR1‐mediated cilia shortening by RNA‐seq analysisFOSBRGS2MAFFPTGS2ATF3RGS4ARCSTK38LTUBB2ARGS3TUBB2BCNN3AKAP12HSPA5ZYXATP1B1CCNOPRKAG2TAGLNEZRARL13BRAI14RFX2PDLIM5RAB23RAB3BTUBA1CCEP170BSPATA7BMF
Genes (30): AKAP12 ARC ARL13B ATF3 ATP1B1 BMF CCNO CEP170B CNN3 EZR FOSB HSPA5 MAFF PDLIM5 PRKAG2 PTGS2 RAB23 RAB3B RAI14 RFX2 RGS2 RGS3 RGS4 SPATA7 STK38L TAGLN TUBA1C TUBB2A TUBB2B ZYX
